Paper: PMC10317832
Source: Rummagene, which extracts columns of genes from supplementary tables. Genes are given as human symbols even where the study used another organism, and not in the table's order.

Column: 41375_2023_Article_1929.pdf-1-Colony
Genes (22): ATG2A, CAMTA1, CMYA5, COL13A1, COL4A4, DSC3, DZIP3, FBN3, GOLGA6L7, KCP, KLHDC4, MRE11, NHS, NLRP5, OBSCN, OR10C1, PPIAL4A, RBM15, RYR1, SFXN5, SPAG16, TENM4

Column: 41375_2023_Article_1929.pdf-1-Colony_1
Genes (21): ACBD5, ARRDC4, ASB17, CACHD1, CDH8, DNAH9, EEF2K, HOXA9, IKZF1, IRX5, KARS1, KLHL27, LRRC9, LTBP3, MCM3, MGAM, PCDH15, PIK3CB, TMEM69, USP31, ZNF142

Column: 41375_2023_Article_1929.pdf-4-Colony_12
Genes (12): CDH23, CEP72, CSNK1A1, DDC, FBN1, HDHD5, KCNC1, PRSS37, SYT9, TP53AIP1, TXNDC2, VWA5B1

Column: 41375_2023_Article_1929.pdf-4-Colony_16
Genes (21): C12orf76, CCNE2, CHDH, CLVS2, DIRAS2, FPGT, JAK2, KLHL6, MT-CYB, NLGN4X, NRP1, PCDHA1, PCDHA5, PCLO, PCNX2, PLA2G4E, RNF6, SDK2, SLC2A14, SLC6A1, ZAN

Column: 41375_2023_Article_1929.pdf-4-Colony_25
Genes (8): ARRDC4, CUX2, ENGASE, HHIPL1, MUC5AC, PASK, POLR1B, SNRNP40

Column: 41375_2023_Article_1929.pdf-4-Colony_26
Genes (8): ARRDC4, COPA, GRM5, LRRC23, MLIP, MUC22, NUP42, PLXNA2

Column: 41375_2023_Article_1929.pdf-4-Colony_27
Genes (8): ARRDC4, CACNA1I, MXD3, NSMCE4A, POTED, PROCA1, WWC1, ZNF688

Column: 41375_2023_Article_1929.pdf-4-Colony_28
Genes (10): ARHGAP1, ARRDC4, COL7A1, CSNK1E, DYM, MAN2C1, NLRP8, PRB1, UNC5A, ZNF843

Column: 41375_2023_Article_1929.pdf-4-Colony_29
Genes (11): ARRDC4, CC2D2A, CFAP46, HSD11B2, IMPDH2, KIF7, LMCD1, LZTS2, MAGED1, PUM1, WSCD2

Column: 41375_2023_Article_1929.pdf-4-Colony_30
Genes (15): ACAN, ARRDC4, ASPM, CD5, CDH23, CDHR4, CDK17, DNAJB6, FLNB, HNF4G, MMP23B, MYH10, SEMG2, TMEM89, TRIM47

Column: 41375_2023_Article_1929.pdf-4-Colony_31
Genes (13): ARRDC4, ATXN1, C14orf180, CACNA1B, CCNE2, FRY, HSPA1A, KRT19, MYH4, RALGAPA2, SPOCD1, TAOK1, USP5

Column: 41375_2023_Article_1929.pdf-4-Colony_32
Genes (11): ARRDC4, ASPHD1, CELSR2, CIC, COL10A1, CROCC2, DCDC2, DSCAM, PKHD1L1, THBS2, ZCWPW2
